Paper: PMC11440706
Source: Rummagene, which extracts columns of genes from supplementary tables. Genes are given as human symbols even where the study used another organism, and not in the table's order.

Column: 40164_2024_Article_564.nxml-Table_1-Target_antigen
Genes (7): FLT1 MUC1 EGFR MSLN FOLH1 GPC3 CD22
